Source: Rummagene, which extracts columns of genes from supplementary tables. Genes are given as human symbols even where the study used another organism, and not in the table's order.

Genes (729): ABCG1, ABL2, ABR, ACADVL, ACE, ACKR3, ACSBG1, ACSBG2, ACSL4, ACSL6, ACTN3, ACVR2A, ADAM17, ADGRB1, ADGRB2, ADIPOQ, ADORA1, AGTR1, AHI1, AHSG, AIFM2, AIMP1, AIRE, AKAP8L, AKR1C2, ALDH1A2, ALDH5A1, ALMS1, ALOX15, AMBP, AMOT, ANGPT1, ANKS1B, ANO6, ANXA3, AP1G1, AP2A2, APC, APOA1, APOA5, APOB, APOD, APOE, APPL2, ARF4, ARHGAP35, ARHGEF5, ARRB1, ARRB2, ASCL1, ASTE1, ATAD1, ATAD5, ATG9B, ATP11C, ATP2A2, ATP5F1B, ATP6V1H, ATP8A2, ATP8B1, ATXN3, AURKB, B3GALT6, BAG2, BAG3, BAIAP2L2, BAK1, BAX, BBS2, BCAS3, BCL2, BCL2L13, BDH2, BECN1, BIN1, BIRC5, BLK, BMP10, BMP3, BMP7, BMP8A, BOK, BRIX1, BTBD17, BTK, C15orf62, C1QA, C2CD2L, C3AR1, C5AR2, CA14, CAB39, CACNB3, CALM1, CANT1, CAPN3, CASP14, CAT, CAV1, CAV3, CBFA2T3, CCDC88C, CCL5, CCNA1, CCND1, CCR7, CCT8L2, CD109, CD22, CD274, CD2AP, CD3E, CD4, CD86, CD9, CDC25B, CDC37, CDC73, CDK20, CDK5R1, CDK5RAP3, CDKL5, CELSR3, CEP131, CEP152, CEP57, CFAP53, CHMP1B, CKAP2, CLDN3, CLEC4G, CLEC7A, CLU, CMA1, CMPK1, CMPK2, CNGA1, CNOT1, COL1A1, COMT, COQ5, COX8C, CPAMD8, CREB1, CRYM, CSAD, CSNK1D, CSNK2A2, CSRP3, CTCFL, CTF1, CTNNBIP1, CTSD, CTTN, CTU2, CX3CL1, CXCL1, CXCL17, CXCL9, CYFIP1, CYP24A1, CYP26C1, CYP27B1, DAB2, DALRD3, DCAF8, DCUN1D3, DDB1, DDIT3, DDIT4, DDX11, DDX20, DEFA4, DEFB110, DEGS1, DGKI, DHRS11, DHX30, DIAPH1, DMRTC2, DNAJA1, DNAJB2, DOCK3, DSCAML1, DTX3L, DUSP1, DVL2, DYNLL1, E2F1, E2F8, EDA2R, EDN2, EDN3, EEF1A2, EEF2K, EGFR, EGR1, EGR3, EIF2AK2, EIF2AK4, EIF3D, EIF4A2, ENPP3, ENTPD8, EPHA10, EPHB2, EPO, EPS8L2, ERAP2, ERCC1, EREG, ETV2, ETV5, EVI2B, EXOC1, EXOSC8, EZH2, F8, FABP7, FAM89B, FANCD2, FASTKD1, FAT2, FBXL13, FBXL20, FBXW8, FEV, FGF19, FGF20, FGFR3, FGG, FHIT, FIGNL1, FLCN, FLNA, FLT3, FLT4, FMN1, FOXO1, FOXO4, FOXP1, FXN, FXYD2, FYN, G6PC2, G6PD, GABPA, GALP, GATA3, GBA1, GBX2, GDF5, GDF9, GEMIN8, GGCT, GHRL, GIGYF2, GNB3, GOLGA4, GORASP2, GPD1, GPI, GPM6A, GPM6B, GPR27, GPR37, GPR68, GPS1, GRIA1, GRIK4, GRK2, GRK7, GRN, GSK3B, GSS, GSTM2, GUCY1A1, H2AB3, H3C12, H3C7, HADHB, HBD, HBQ1, HDAC4, HHEX, HIP1R, HLA-E, HLCS, HMGA2, HMX2, HNF1B, HNRNPH3, HOMER1, HOXA3, HOXB5, HRC, HSD3B7, HSF1, HSPA5, HSPB1, HTR2A, HTR2B, HTT, HYAL1, HYAL3, IAPP, ICOS, ID2, IFNA14, IFT74, IHH, IL10, IL13, IL18, IL1R2, IL27RA, IL2RA, ILDR1, IMPA2, IMPACT, ING5, INPP5K, INSIG1, IP6K1, IQSEC2, IRAK2, IREB2, ISCA1, ISCU, IST1, ITCH, ITGAM, ITIH1, ITPKB, JAK2, JAK3, JARID2, JUP, KARS1, KCNA6, KCNK13, KDM4A, KHSRP, KIF14, KIF26B, KIFC3, KIN, KIRREL1, KLB, KLRK1, KRTAP12-4, KRTAP27-1, LACRT, LAMA5, LAMTOR1, LAPTM4B, LCE3E, LFNG, LHX3, LIMCH1, LITAF, LMAN1L, LMOD1, LMOD2, LRP1, LRRC32, LRRC4B, LRRC55, LRRK1, LRRK2, LRSAM1, LYN, MAP1A, MAP1S, MAP2K4, MAP2K5, MAP3K20, MAP3K4, MAP3K5, MAPK11, MAPK14, MAPK15, MAPK3, MAPK8IP3, MAPKAP1, MAS1, MAVS, MBOAT7, MCAT, MCUR1, MED14, METTL23, METTL25B, MEX3D, MGST2, MICB, MILR1, MKLN1, MNT, MRPS28, MRPS34, MSH6, MT-CO1, MT-CYB, MTA3, MTG2, MTMR2, MTNR1A, MTNR1B, MUC1, MUC13, MUC5AC, MYBPC1, MYOM2, NAT10, NAV2, NBDY, NBEAL2, NCK2, NCLN, NCSTN, NDST3, NEUROD1, NF1, NFASC, NFE2L2, NGEF, NIPBL, NKAP, NLGN3, NLRP10, NLRP12, NLRP7, NME1, NOD2, NOG, NOL12, NOS1AP, NOTCH1, NOTCH2, NOX4, NOX5, NPAS4, NPLOC4, NPPC, NPR2, NPTN, NR1D2, NR4A2, NRARP, NUP62, OC90, OCA2, OGG1, OLFM2, OR10A3, OR12D2, OR4E2, OR52B2, OR56A4, OVOL2, OXA1L, P2RX2, P2RX7, P2RY1, PADI6, PAFAH1B1, PAH, PAK2, PAN3, PARP1, PAX8, PAXBP1, PCDH12, PCDHB2, PCID2, PDCD5, PDE4D, PDGFB, PDHB, PDPK1, PDSS1, PDZD11, PEX16, PEX2, PFDN5, PHC2, PHLPP1, PHOX2B, PICALM, PIH1D1, PIK3CA, PIK3R3, PKD1L1, PKDCC, PLA2G6, PLAAT1, PLCG2, PLCL1, PLEKHM1, PLIN5, PLK1, PLVAP, PLXNB3, PLXND1, PML, PMP22, PNPLA3, PON1, POU4F3, PPAN, PPFIA1, PPIE, PPP1CC, PPP1R36, PPP1R3C, PPP2R3A, PPP3CA, PPP4R1, PRDX2, PREX2, PRKAR1A, PRKD1, PRKN, PRM3, PSEN1, PSMA4, PSMB4, PSMB7, PSMD13, PSMD5, PSMD9, PTAFR, PTGS2, PTK2, PTPDC1, PTPN2, PTPN23, PTPN9, RAB3GAP1, RAC1, RAD1, RAD51C, RAE1, RAF1, RAP2C, RAPGEF1, RARG, RASA1, RASA3, RASGEF1C, RECQL4, REG3G, REST, RGCC, RHNO1, RHOA, RHOD, RICTOR, RIOX1, RIPK2, RLN2, RNF185, RNF217, RNF38, ROBO2, ROCK1, RORA, RPGRIP1L, RPL11, RPL3, RPL5, RPS27, RRP8, RTTN, RYR2, S100A12, S1PR1, SALL1, SCRIB, SDK1, SEC13, SEMA4A, SERPINB4, SERPINF1, SESN2, SFRP1, SFTPD, SGCD, SGSM3, SH3BP4, SHOC2, SIDT2, SIK1, SIPA1L3, SIRPA, SLC26A2, SLC27A1, SLC2A5, SLC30A7, SLC34A1, SLC39A1, SLC39A12, SLC5A5, SLC6A6, SLC8A1, SLC9A1, SLC9B2, SLF2, SLIT2, SMAD4, SMARCD1, SMO, SMUG1, SNCA, SNX10, SOCS5, SOST, SOX14, SOX2, SPARC, SPATA22, SPDL1, SPI1, SPINK13, SPP1, SPTBN1, SPTBN4, SPTSSA, SRC, SRD5A1, SRF, SRPRA, STAP1, STK11, STK3, STK4, STMN1, STOX1, STRC, STX1B, SULT1A3, SULT1B1, SUMO1, SYF2, SYNE3, SYNRG, SYT5, TACSTD2, TAF7, TARDBP, TBC1D23, TCP10L, TECTA, TEKT5, TESC, TGFB1, TGFBI, TGFBR2, THBS1, THSD7A, TIAM1, TICAM2, TINAG, TLR7, TMBIM6, TMEFF2, TMEM178A, TMEM18, TMEM64, TMSB10, TMSB4X, TMT1A, TNF, TNFRSF21, TNR, TRA2B, TRAK2, TREM2, TRIAP1, TRIM21, TRIM25, TRIM27, TRIM8, TRIP4, TSHB, TSKU, TSPY1, TTLL1, TWF2, TWIST1, TXLNA, TYMS, UBXN2B, UHMK1, UPRT, UQCC2, USP34, USP47, USP49, USP51, UTP18, VAV1, VCP, VPS4A, VTCN1, WDFY2, WDPCP, WDR36, WDR48, WIPF2, WNT1, WNT3, WNT3A, WNT5A, WNT7A, WNT7B, XCR1, XRCC1, XRN1, ZC3H7B, ZDHHC15, ZFP36L1, ZFP90, ZFPM2, ZNF365, ZNF502, ZP3, ZW10
Column: bt-30-1-98-supple2.xlsx-GO_BP-Unnamed_173

Genes (749): A2M, ABCA5, ABHD16A, ABHD3, ACAP3, ACAT1, ACKR2, ACOD1, ACOX2, ACP4, ACSL6, ACTA2, ACTN3, ACVR1C, ADAMTS18, ADCYAP1, ADGRB3, ADH6, ADIPOR1, ADNP, ADORA2A, ADORA2B, ADRA1D, AEBP1, AGO1, AGO3, AGO4, AGTR2, AGXT, AHI1, AHR, AHSG, AIG1, AKAP6, AKR1C3, AKT1, ALAD, ALB, ALKAL2, ALPK3, AMACR, AMIGO1, AMPH, AMY2A, ANGPTL3, ANKRD13D, ANO3, AP1AR, APAF1, APEX1, APH1A, APLP2, APOA2, APOE, APOM, ARC, ARF1, ARHGAP30, ARHGAP35, ARHGAP4, ARHGAP40, ARHGEF16, ARID2, ARL13A, ARL8B, ARMC8, ARRB2, ASPM, ATF2, ATG5, ATP2A3, ATP5IF1, ATP5MC3, ATP5PF, ATP6V0D2, ATP6V1A, AURKA, AVP, AXL, AZIN1, BABAM1, BAD, BAG2, BBS1, BBS7, BCCIP, BCDIN3D, BIK, BIN1, BLOC1S3, BMP10, BMP4, BMP5, BMPR1A, BNIP3L, BOLA2, BPTF, BRCA1, BRINP1, BRSK2, BTNL8, BUB3, C1QBP, C1QL4, C5, CABP1, CACUL1, CALM2, CAMK2G, CARD9, CCDC22, CCL19, CCN1, CCNB1, CCNE1, CCP110, CD27, CD4, CD40, CD55, CD74, CD99L2, CDC23, CDC42EP5, CDK14, CDKL5, CDT1, CEACAM1, CELSR2, CEP152, CEP70, CFI, CHD5, CHORDC1, CHP2, CHRM1, CHRNA2, CLASP2, CLDN4, CLDN7, CLIC2, CNGA2, CNIH3, CNR1, COMMD1, COPA, COPS7A, CORT, COX4I2, CPEB1, CPEB2, CRIP1, CRISPLD2, CRY1, CSNK1E, CSNK1G1, CSNK2A1, CSNK2B, CSPG4, CST1, CTDP1, CTNNA1, CTNNBIP1, CTSG, CXCL2, CXCR3, CYB5R4, CYFIP1, CYP26A1, CYP2C18, CYP7B1, DAB2IP, DACH1, DAD1, DAG1, DAPK3, DARS2, DDB2, DDX1, DECR1, DEFA5, DEFB112, DEGS1, DENND3, DGAT2, DGCR8, DHX36, DLG2, DLL1, DMC1, DNAAF4, DNAAF6, DNAJC3, DRD2, DTD1, DTL, DUSP19, DUSP3, DVL3, DYRK2, DYSF, E2F8, EDN1, EDN3, EFNA1, EGR1, EIF3A, EIF3F, EIF4B, EIF4E, ELOVL3, ELOVL6, EMC10, EMP2, EN1, ENOX1, ENPP1, EPB41L3, EPHA2, EPHA6, EPHB3, EPO, ERBB2, ERO1A, ETV5, EYA1, F2, FADD, FANCC, FANCE, FANCM, FCER1G, FCGR2B, FFAR4, FGF1, FGF18, FGF23, FGFR2, FHDC1, FHOD3, FLRT3, FLT1, FLT3LG, FLT4, FMOD, FN1, FOSL1, FOXB1, FOXE3, FOXG1, FOXJ1, FOXO3, FSD1, FXN, FYN, FZD5, GAB1, GABRA1, GAPDH, GATA4, GBA1, GBP1, GDF10, GDF15, GDPD5, GFI1, GHRL, GIT1, GLI1, GLI2, GLO1, GMFB, GPAM, GPD1L, GPD2, GPER1, GPKOW, GPLD1, GPR173, GPRC5B, GPS2, GPX1, GPX3, GPX8, GRHL3, GRIK5, GRWD1, GSG1L, GSN, GUCA1A, GUCY1A2, GUCY1B1, H1-8, H2BC11, H3C10, HADH, HBE1, HBEGF, HBZ, HDAC4, HECW2, HEG1, HENMT1, HES1, HGF, HIC1, HLA-F, HMGCL, HNRNPK, HOXB6, HSD17B8, HSF5, HSP90AB1, HSPA1A, HSPA1L, HSPA2, HSPA5, HTR2C, HTT, HYAL3, ID2, IFI16, IFNA16, IFT140, IFT46, IGFBP1, IGSF8, IKBKE, IL13, IL13RA2, IL1B, IL26, IL31RA, IL4, INHA, INPP1, IQGAP3, IRF1, IRF4, ISG20, ITCH, ITGAM, ITGB1BP1, ITIH2, ITPKA, JAK2, JARID2, JMJD8, JUP, KANK2, KCNA7, KCNK12, KCNK4, KCNT2, KHK, KIF26B, KIF2A, KRT26, KRT77, KRTAP10-12, KRTAP4-11, LAG3, LAMTOR2, LAX1, LBP, LCP1, LDOC1, LHB, LILRA4, LILRA5, LINGO2, MAD1L1, MAD2L1, MAOB, MAP3K20, MAPK1, MAPK14, MAPRE1, MARCO, MAX, MCCC2, MCPH1, MDK, MDM2, MED23, MELTF, METTL16, MFN2, MICU2, MIF, MLLT6, MLXIPL, MMD2, MMP12, MMP14, MMP9, MMRN2, MOAP1, MPHOSPH8, MRE11, MRPL16, MRPS18B, MSGN1, MSH2, MSN, MST1R, MSX1, MT3, MTA2, MTCH1, MTDH, MTHFR, MTNR1B, MTOR, MUC13, MUC6, MYADM, MYB, MYBPC2, MYF5, MYLK3, MYOZ1, NADK, NDFIP1, NDFIP2, NDUFAF2, NEUROD2, NEUROD4, NEUROG2, NFATC4, NHERF1, NIPBL, NIPSNAP2, NKAIN4, NLGN1, NLGN3, NLRC3, NME2, NOL9, NOS3, NOX4, NPNT, NPPA, NPTN, NPY1R, NR0B2, NR1H4, NR4A3, NRG1, NSD2, NSFL1C, NSMAF, NT5C1A, NTF4, NTN1, NTN4, NTRK1, NTSR1, NUDT1, NUP160, NUPR1, ODF2, OGT, OPA1, OR10D3, OR12D1, OR4C3, OR4E1, OR56A1, ORC6, P2RY10, P2RY12, P2RY6, PAIP2B, PAK1, PAK3, PAQR7, PARP10, PARP6, PAXIP1, PCDHAC2, PCID2, PCMT1, PCSK4, PDCD10, PDP2, PDPK1, PDSS1, PFDN5, PGAP1, PGC, PGLYRP4, PI4K2A, PIDD1, PIGW, PIK3C2A, PIK3CB, PIK3CG, PIK3R1, PINX1, PKDCC, PLCG1, PLCH1, PLCH2, PLEKHG2, PLEKHM1, PLPP1, PML, PNPLA5, PNPLA8, POC1A, PON2, POU3F1, PPBP, PPFIA2, PPIH, PPP1CC, PPP1R2B, PPP1R3D, PPP4C, PPT2, PRDM14, PRDM6, PRDX2, PRELID1, PRICKLE2, PRKAA1, PRKAR1B, PRKCB, PRKDC, PROK1, PROX1, PRPF19, PRPF40B, PSMA1, PSMA5, PSMA8, PSMB5, PSMB8, PSMD10, PSMD7, PSME1, PSME4, PSMF1, PTGS2, PTK2, PTPA, PTPN11, PTPN22, PTPRC, PTPRN, PTTG1IP, PURA, PXN, PYGO1, RAB12, RAB17, RAB29, RAB7B, RAD23B, RAD51B, RAN, RAP1A, RASL10B, RASSF2, RB1, RB1CC1, RBP4, REC8, RELA, RET, RHOA, RHOD, RILP, RITA1, RND2, RORA, RORB, RPA1, RPL11, RPL4, RPL5, RPS27A, RRAGD, RRAS, RSAD2, RTCB, RTKN2, RTN4, RYK, S100A13, SAMD4B, SAMD9L, SCP2, SCX, SEH1L, SENP1, SERBP1, SERPINF1, SETD1A, SETD2, SFRP1, SFRP2, SGK3, SH3BP1, SH3GL2, SH3PXD2B, SH3RF2, SHANK1, SHC1, SIAH3, SIK2, SIRT2, SIRT5, SLC27A6, SLC39A12, SLC39A14, SLC44A3, SLC44A4, SLC4A10, SLC6A7, SLC7A11, SLC9A1, SLC9A2, SLIT2, SLITRK4, SMARCD2, SMC3, SMG7, SMPD1, SMPD3, SNAPIN, SNX12, SOX3, SPAM1, SPAST, SPDEF, SPPL3, SRC, SRD5A1, SRD5A3, SREBF1, SRF, SSH1, SSR1, ST13, STAB1, STAM, STAT1, STAT5B, STK10, STK11, STK4, STON2, STPG1, STRN, STXBP5, SUPT3H, SUPT6H, SWAP70, SYNE2, SYNPO2L, SYNRG, SYT12, SYT8, SYVN1, SZT2, TACR2, TAOK1, TBC1D2B, TBC1D3B, TBX21, TCF21, TCF7, TCF7L2, TEAD1, TEK, TERT, TF, TFAP2B, TFB1M, TGFB1, TGFB1I1, TGFB2, TGFBR2, TH, THY1, TICAM2, TKT, TKTL1, TLR8, TMEM132D, TMEM178A, TMEM219, TNF, TNFRSF21, TNFSF18, TNIP2, TNKS, TNNI3K, TP73, TPCN1, TPR, TRAF4, TRH, TRIM26, TRIM32, TRIM58, TRIM65, TRIM67, TRIM71, TRIM72, TRPC1, TRPV4, TSPY3, TTC7A, TYW2, UHMK1, UQCR10, UQCRC2, USH2A, USP50, USP9X, VAMP8, VASH2, VASP, VCP, VEGFA, VEGFD, VPS37D, VTCN1, WAS, WFS1, WIPF3, WNK1, WNT2, WNT3A, WNT5A, WNT7A, WNT7B, WWTR1, XBP1, ZBTB7A, ZC3H14, ZEB2, ZFP36L1, ZFYVE28, ZNF652, ZNRF2
Column: bt-30-1-98-supple2.xlsx-GO_BP-Unnamed_174

Genes (746): ABCA1, ABCB4, ABCC8, ABHD5, ABL2, ABLIM1, ABO, ACD, ACMSD, ACOT1, ACVR2A, ADGRB3, ADI1, ADIPOR1, ADM, ADORA2B, ADRA2A, AFF2, AGO1, AGXT, AHSG, AIF1, AIFM2, AKR7A2, ALKAL2, ALOX12, AMACR, ANAPC2, ANG, ANGPT1, ANK3, ANKRD1, ANKRD53, ANXA1, ANXA2, AOX1, AP1AR, APC, APIP, APLNR, APOA1, APOA2, APOC1, APOH, APP, ARAP2, ARC, ARF1, ARG1, ARHGAP35, ARHGAP6, ARHGEF11, ARL2BP, ASCL1, ASPM, ATP11A, ATP2B1, ATP2B4, ATP5IF1, ATP6V0A2, ATP6V0C, ATP6V1B1, ATP6V1C2, ATRX, ATXN3, AURKA, AURKB, AVPI1, AXIN2, BABAM1, BAG4, BAG5, BBS2, BBS4, BCL2, BCL2L1, BMP6, BMPR1B, BRAF, BRCA1, BRCA2, BRD7, BRSK2, BSG, C1QB, C1QBP, C5AR1, CAB39, CACNA2D2, CALM2, CALM3, CAMK1D, CAPZA3, CARD11, CARMIL1, CASP8, CASP9, CATSPERZ, CAV1, CBL, CBR4, CBY1, CCDC39, CCDC40, CCL21, CCNB1IP1, CCNE2, CCT3, CD200, CD200R1, CD28, CD2AP, CD36, CD4, CD40LG, CD6, CD74, CD83, CDC42, CDC45, CDCA8, CDK1, CDK16, CDKL5, CEP55, CEP97, CHMP4A, CHMP4B, CHRM1, CHRNA3, CHST2, CHST9, CKS1B, CLDN23, CLRN1, CLSTN3, CMKLR1, CNGA3, CNOT1, CNOT12, CNTF, COBL, COL17A1, CPN1, CREBBP, CREBRF, CRIPT, CRK, CSF1, CSNK1A1L, CSNK2A1, CSNK2B, CST1, CST2, CTBP1, CTDSPL2, CTNNA2, CTSF, CTSH, CUL3, CX3CL1, CXCL3, CXCL9, CYP27A1, CYP27B1, CYP2D7, CYREN, DACT2, DAG1, DAND5, DAPK3, DDX1, DDX5, DEFA6, DEFB113, DENND4C, DGAT2, DGKQ, DHX9, DIAPH3, DLD, DMRT3, DNAAF6, DNAH2, DOC2B, DPY19L1, DRD2, DRD4, DTYMK, DYNAP, DYSF, E2F1, EDNRA, EEF1D, EFNA5, EGLN2, EGR2, EIF3G, EIF4E, ELANE, ELOVL3, ELOVL6, EME1, EML2, ENG, ENHO, ENO1, ENY2, EPB41L3, EPHA2, ERAL1, ERBB2, ERBB3, ERBB4, ERCC1, ESR1, EVI2B, EXOSC10, EXOSC4, EXOSC5, EXOSC7, EYA1, EZH2, EZR, F2, FABP9, FAF2, FANCB, FANCD2, FAT4, FBXO31, FCER1G, FCGR2B, FERD3L, FFAR1, FGF2, FGFR4, FKBP1A, FKBP1B, FLRT2, FLT1, FLT3, FMR1, FSTL4, FXN, FYN, FZD7, GABPB2, GALNS, GAPDH, GAREM1, GATA3, GBP1, GBX2, GCG, GDF2, GDI1, GDNF, GGN, GHRHR, GJC2, GLI2, GLI3, GLP1R, GNB3, GOT2, GPAM, GPAT2, GPER1, GPI, GPR37L1, GPR68, GPX2, GRB2, GRIK5, GRIN1, GRINA, GUCA1A, GUCY1B1, H1-10, H3C2, HAL, HBG1, HEATR3, HECW1, HEY2, HINT2, HLA-G, HMGA2, HMGCR, HNRNPA1, HNRNPL, HOXB7, HSD11B2, HSPA13, HSPA1B, HSPA4, HTR2A, HTRA2, HUS1, HYAL2, ID1, IDE, IFNA1, IFNA17, IFNA2, IGBP1, IGFBP3, IGSF9, IHH, IKBKB, IKBKE, IL18, IL1R2, IL1RN, IL2, IL20RB, IL36RN, IL4R, ING2, INHBA, INPP4A, INPP5K, INS, IQGAP3, IRF3, IRF7, IRF8, IRS2, ITGB1BP1, ITGB2, ITIH3, JAK3, JAM3, JUN, KANK1, KARS1, KCNA1, KCNA10, KCNB1, KCNIP3, KCNMB4, KDM1A, KIF3C, KIFAP3, KLC2, KLF5, KLHL12, KLHL5, KLK3, KMT2B, KRT16, KRTAP12-2, KRTAP5-9, LACRT, LCK, LGALS1, LGALS8, LGR4, LHCGR, LHX4, LMOD2, LRRC52, LRRK2, LSM1, LSM4, LTV1, MACROH2A1, MAG, MAGED1, MAP2, MAP3K12, MAP3K20, MAPK14, MAPK3, MAPK8, MARS2, MDK, MDM2, MED17, MEGF8, METTL21C, MGAM, MIEF1, MKKS, MLST8, MMAA, MMP14, MMP9, MMUT, MNAT1, MORC1, MORC2, MRPL42, MSN, MSX2, MT-ND4, MT3, MTCL2, MTLN, MTPN, MUC1, MUC7, MX1, MYB, MYBPC3, MYH10, MYLK3, MYOCD, MYOD1, NBAS, NEUROG1, NGEF, NGFR, NKX3-2, NLGN3, NLGN4X, NME2, NOD2, NOG, NOS1AP, NOX4, NPEPPS, NPHP4, NQO1, NR1D1, NR2F1, NR4A3, NRCAM, NRG1, NRP1, NSD2, NTN1, NTRK1, NTSR1, NUDT16, NUP155, NUP160, OBSCN, OCRL, OGT, OR11A1, OR12D2, OR4D1, OR4S1, OR9A2, OTC, OTUB1, OTUD7A, P2RX1, P4HB, PAK1, PAWR, PCDHAC1, PCID2, PCSK9, PDE12, PDE1B, PDE2A, PDE4B, PDE8B, PDGFB, PEBP1, PENK, PEX7, PFAS, PFN3, PGF, PGM2, PHACTR3, PIDD1, PIK3CA, PIK3CD, PINK1, PIP4K2C, PIP5K1C, PITPNB, PITX2, PIWIL2, PLA2G6, PLA2G7, PLAAT3, PLCB1, PLCE1, PLCG2, PLN, PLPP2, PLSCR5, PMPCA, PON3, POTEE, POU3F2, PPARG, PPARGC1B, PPFIA3, PPIA, PPIP5K1, PPP1CA, PPP1R8, PPP1R9A, PPP2R5A, PPP6C, PRKAA2, PRKAR2A, PRKCE, PRKCG, PRKD2, PRKN, PRR5L, PRSS2, PSMA2, PSMA6, PSMA8, PSMB6, PSMB9, PSMD6, PSMD8, PSME2, PSPC1, PTBP3, PTCH1, PTDSS2, PTEN, PTGS2, PTK2, PTPRC, PTPRJ, PTPRN2, PTTG1IP, PUM2, PYDC1, PYGO2, RAB12, RAB38, RAB7B, RABGEF1, RAD17, RAD21, RAD51, RAD51D, RAE1, RAI14, RAP1GAP2, RAPGEF1, RAPGEF6, RASAL3, RB1, RBBP7, RBFA, RBP4, RBPJ, RECK, RELA, RETREG3, RFX6, RHOA, RHOT1, RIGI, RIMS1, RIPK1, RIPOR1, RIPOR2, RND2, RNF145, RNF19A, ROPN1, ROR2, RORC, RPA2, RPL11, RPL23, RPL5, RPS27A, RPS28, RPS3, RPS7, RRP7A, RUFY3, RXFP1, S100A1, S100B, SALL1, SARM1, SDC1, SDK1, SELENOS, SEMA3F, SEMA5A, SEMG1, SERPINB6, SERPINF2, SESN3, SFRP1, SFRP4, SGF29, SH2B1, SH3BP4, SH3RF2, SHANK1, SHANK2, SHC2, SHH, SIN3A, SIRT2, SIRT4, SIT1, SIX1, SKA3, SKOR2, SLA2, SLC10A6, SLC12A2, SLC12A6, SLC12A9, SLC15A4, SLC24A1, SLC25A4, SLC2A1, SLC38A11, SLC46A2, SLC6A1, SLC6A8, SLC7A11, SLC8A1, SLC9A3, SLN, SMAD1, SMAD3, SMAD4, SMARCA5, SMARCD3, SMPDL3B, SMURF2, SNPH, SOAT1, SORL1, SOX17, SOX9, SPEN, SPHK1, SPIN4, SPPL3, SPRED1, SPRED2, SPRR1A, SPTA1, SRD5A3, SREBF1, SRF, SRSF9, SSH1, SSR2, SSTR2, STAT1, STAU1, STC1, STIM2, STK11, STK40, STOX1, STRC, STYX, SYK, SYNCRIP, SYNPO2, TAF7, TAX1BP3, TBC1D10A, TBC1D20, TBC1D3C, TBCD, TBX20, TCAP, TEAD4, TELO2, TERF2, TERF2IP, TEX14, TFAP2A, TFAP2B, TFAP4, TFB1M, TFPI, TFPT, TGFB1, TGFB2, TGFBR1, TGFBR2, THBS1, TIMM22, TIMP3, TIPE1, TIRAP, TLE1, TLR4, TMED6, TMSB4X, TNC, TNFAIP8, TNFRSF10B, TOGARAM1, TOR1A, TPI1, TRIB3, TRPC4, TRPM4, TSC1, TSLIG3A, TSPAN14, TSPY4, TTYH1, TUT4, TYSND1, TYW3, UBE3A, UBQLN2, UBR2, UCK1, UGGT1, ULBP3, UQCC3, USP51, USP9Y, UTP11, UTP25, VAPA, VDAC2, VEGFB, VEZF1, VSTM2A, WBP2NL, WIZ, WNT3, WNT3A, WNT5A, WNT6, WNT7B, XRCC6, YIPF5, YWHAE, ZC3H12A, ZEB1, ZMIZ1, ZNF580, ZNF675, ZYX
Column: bt-30-1-98-supple2.xlsx-GO_BP-Unnamed_175

Genes (731): A2M, A3GALT2, ABCA1, ABCA4, ABCB4, ACOT6, ACOX1, ACP4, ACSL3, ACSS1, ACTR3C, ACVR1B, ACVR1C, ADAMTS12, ADARB2, ADCY8, ADGRB1, ADIPOQ, ADM, ADORA1, ADRA1B, ADRB2, ADTRP, AGO1, AGT, AHR, AKAP6, AKT1, ALDH1A3, ALDH7A1, ALOX15B, AMY2B, ANGPT4, ANKRD27, ANXA1, ANXA2, AOC1, AP2A1, APCDD1, APH1B, APIP, APOA2, APOE, APTX, ARAP1, AREG, ARF1, ARHGAP18, ARHGAP35, ARHGDIB, ARHGEF2, ARL3, ARL5B, ARPC5L, ARRB2, ASB3, ASPM, ASS1, ASTL, ATAD5, ATCAY, ATF3, ATM, ATOH8, ATP11B, ATP2B2, ATP2B4, ATP5ME, ATP6V1B2, ATR, AUNIP, AURKAIP1, BAD, BAG2, BAG3, BAG4, BAIAP2L2, BAK1, BAX, BCL2, BCL2L1, BECN1, BHMT2, BIN1, BLM, BLOC1S3, BLOC1S4, BMP2, BMP4, BMP5, BMPER, BMPR2, BRINP1, BRMS1, BSG, BST1, BTBD3, C1GALT1, C1QC, C1QTNF12, C3AR1, C5AR1, CA9, CACNA1C, CALM3, CAMK2A, CAMK4, CAPN2, CASP2, CAV3, CBL, CCDC125, CCDC39, CCDC47, CCL19, CCL3L3, CCN2, CCR2, CD200R1, CD22, CD27, CD276, CD36, CDC16, CDC42, CDC7, CDH1, CDHR3, CDKL5, CEACAM1, CELSR1, CFD, CFI, CHAC1, CHMP2B, CHRM2, CIPC, CKAP5, CLASP2, CLEC9A, CLOCK, CLTC, CNGA4, CNOT1, CNTN2, COBL, COPB1, CPAP, CPS1, CR1, CREB3L3, CRK, CRKL, CRMP1, CRY2, CSF2, CSNK2A2, CSRNP2, CST3, CTNNB1, CTR9, CTSS, CUL3, CYFIP1, CYLD, CYP27B1, CYP2D6, CYP4F11, DAAM2, DAPK1, DBN1, DCLRE1A, DDX3X, DDX6, DEFB1, DEFB114, DENR, DERL1, DGUOK, DICER1, DKC1, DLG5, DMD, DMRTC2, DNAJB9, DNAJC13, DNER, DPAGT1, DSCAM, DSG4, DTX3L, DUT, E2F2, E2F4, EDN1, EDNRB, EEF2K, EFNA1, EGF, EGFR, EGLN3, EIF3H, EIF4E, EIF4EBP1, ELF5, ENDOG, ENO3, ENSA, EPGN, EPS8, ERBB4, ERBIN, ERCC2, ETS1, EYA2, EZH2, F2, F2RL1, FABP12, FANCF, FAR1, FBXO39, FCGR1A, FCN1, FCSK, FEN1, FER, FFAR2, FFAR3, FGD4, FGF6, FGG, FGGY, FLII, FLNA, FLRT1, FMR1, FNDC4, FNIP2, FOXC2, FOXF2, FOXP3, FRK, FTH1, FYN, FZD5, FZD9, GABRB1, GAMT, GAP43, GATA3, GBA2, GCK, GCKR, GDF5, GDNF, GFER, GGT1, GHRL, GHSR, GIT1, GLI2, GLI3, GLRB, GML, GNA15, GNAT1, GOLGA4, GOT1, GPATCH3, GPER1, GPLD1, GPR17, GPX3, GRAMD1B, GRAMD4, GRB2, GREM1, GRHL2, GRID2, GRIN1, GRIN2A, GRM2, GRSF1, GSPT1, GSTO1, GSTZ1, GUCA2B, GZMB, H4C1, HAMP, HAND2, HAS2, HBG2, HCRT, HDAC3, HDC, HERC4, HFE, HHEX, HIRIP3, HMGB4, HMGCS1, HNRNPA2B1, HNRNPU, HOXB8, HP, HRAS, HSD17B8, HSD3B7, HSF1, HSP90AA1, HSPA2, HSPA5, HTR1B, HTR2B, HYAL1, IBTK, ICA1, ICAM3, ID3, IDH1, IDO2, IFNA2, IFNA21, IFNB1, IFT57, IGFBP4, IGL, IHH, IL19, IL1B, IL2, IL22RA2, IL27RA, IL2RA, IL6, INPP5A, INPP5D, INPP5J, INSIG2, IP6K1, IRF4, IRGM, ITGA2B, ITGB3, ITIH4, JADE1, JAGN1, JAK3, JMJD6, JUP, KANK1, KAT2A, KCNA5, KCNB1, KCNE2, KCNIP2, KDM4D, KIF5A, KLF4, KLHL24, KMT5B, KRT1, KRT17, KRTAP12-1, LARP1, LARS1, LCMT2, LGALS9, LGR4, LHFPL4, LHX1, LHX8, LIMK1, LMAN2L, LMOD1, LOC102724971, LOXL3, LPAR1, LPCAT1, LRRC15, LRTM2, LSM3, LTB4R, LUC7L, LY96, MAFF, MAGED1, MAGOHB, MAOB, MAP2K5, MAP4K4, MAPK8, MAPKAPK5, MAPRE3, MAPT, MARK3, MCM10, MCPH1, MCTS1, MDM2, MED26, MINAR1, MITD1, MLXIPL, MPO, MRM1, MSTO1, MT-ND5, MTM1, MUC1, MUC21, MUC4, MVD, MVK, MX2, MXRA8, MYBPH, MYO16, MYO1C, MYO7A, NAGA, NAP1L2, NBR1, NCF1, NCKAP1L, NCS1, NCSTN, NDEL1, NFE2L2, NKX2-2, NLGN2, NLRP1, NME5, NOCT, NOG, NOS1, NOX4, NPHS2, NR0B1, NR2E1, NR2F2, NRG2, NSUN2, NSUN4, NTRK2, NTRK3, NUDT6, NUP107, NUP62, NUP93, OGT, OPHN1, OR10H3, OR12D1, OR2A14, OR2W1, OR51F1, OTOP1, OXT, P2RX1, P2RX2, P2RX3, PABIR1, PAEP, PAIP2, PAK3, PARP15, PARVA, PCDH17, PCDHA13, PCSK5, PDCD1LG2, PDE12, PDE4D, PDE5A, PDE6B, PDGFRA, PDX1, PELP1, PEX13, PFKM, PIK3CB, PIK3CG, PIK3R1, PIN1, PIRT, PITX3, PLA2G1B, PLA2G2D, PLB1, PLCB1, PLCE1, PLCG1, PLD6, PLEK, PLK3, PLPP3, PLXNA3, PLXNA4, PNPT1, POC1A, POR, PPIB, PPP1R9A, PPP2R5B, PRDX2, PRKAA1, PRKACA, PRKAR2B, PRKCB, PRKCZ, PRKD3, PRMT6, PROK2, PSMA1, PSMA3, PSMA7, PSMA8, PSMB10, PSMB11, PSMB7, PSMD11, PSMD9, PTAFR, PTEN, PTK2, PTPN6, PTPRC, PTPRM, PTTG1, PYGL, RAB11B, RAB11FIP5, RAB3A, RAB8A, RAB8B, RAC1, RAD21, RAG2, RAN, RANBP17, RANBP3, RAPGEF1, RASGRP3, RASSF2, RBBP4, RBBP8, RBL2, RBP4, RC3H1, RCHY1, REN, RGS2, RHBDD1, RIGI, RIPK2, RND1, RNF25, RNF8, ROBO1, RORC, RPA3, RPS27A, RPS29, RPS7, RSPH9, RTN4R, RUNDC1, S100A7, S100B, SASH1, SASH3, SBDS, SCN5A, SCO1, SCRIB, SCX, SEC16A, SELENOK, SELENOT, SEMA3D, SEMA4A, SEMA5A, SEMA5B, SEMA6A, SEMG2, SERPINB1, SFRP2, SGPP2, SH3BP4, SHH, SIRT3, SLC10A5, SLC12A5, SLC25A12, SLC27A1, SLC2A2, SLC35D3, SLC45A3, SLC6A9, SLC8A1, SLC9A1, SLC9A5, SLC9B1, SLC9B2, SLITRK4, SMAD2, SMAD4, SMARCE1, SMURF1, SNAP23, SNAPIN, SNCA, SNX25, SNX6, SOCS3, SOCS4, SOCS5, SORD, SP100, SPATA2, SPDL1, SPOCK1, SPOCK2, SPP1, SPRED1, SPRR1B, SPTAN1, SRGN, SSR3, SSTR3, STARD13, STAT3, STBD1, STING1, STK11, STK39, STON2, STRN, STX8, STXBP3, SUFU, SULT6B1, SUN1, SUPT4H1, SYK, SYT7, TAB2, TADA2A, TAF1, TAF8, TAF9, TBCA, TBL1XR1, TBX20, TBXA2R, TBXT, TCF7L2, TCN1, TEAD3, TEK, TERF2IP, TF, TFIP11, TFR2, TGFB1, TGFB2, TGFB3, TGFBR2, THBS1, THBS3, THNSL2, THOC3, TIA1, TIFA, TIFAB, TLE2, TLR9, TMEM208, TMEM230, TNFAIP3, TNFRSF10A, TNFRSF21, TNFSF13, TOM1L2, TOMM7, TP53INP1, TRIM33, TRMT10A, TSC1, TSPO, TSPY8, TUT4, UBAC2, UBAP2L, UBE2T, UBOX5, UBQLNL, UCHL1, UFL1, UGP2, UNC13A, UNC5D, UQCC2, UTP3, VAPB, VAX2, VEGFC, VIL1, VIP, VPREB3, VPS26B, WAPL, WDR45B, WNT1, WNT10B, WNT5A, WNT7B, WRN, XBP1, XCL1, XIAP, XKR9, ZBTB1, ZC3H12A, ZC3H8, ZFAND1, ZFP36L1, ZFPM1
Column: bt-30-1-98-supple2.xlsx-GO_BP-Unnamed_176

Genes (730): ABCC8, ABCD3, ABHD1, ABHD10, ABHD3, ABL1, ABL2, ABR, ACAT1, ACOX2, ACTA1, ACTN4, ACVR2B, ACVRL1, ADIPOQ, ADIPOR1, ADM, ADNP, ADRB3, AFG2A, AGAP2, AGAP6, AGER, AGO1, AGRN, AGT, AIDA, AKAP5, AKR1C3, AKT1, AKT2, ALOX12, ALOX15, ALOX15B, AMH, ANAPC15, ANK2, ANKRD6, ANO4, ANXA2, ANXA3, AP1S2, AP2B1, AP3B1, APBA1, APOC2, AQP1, AR, ARC, ARF5, ARHGAP42, ARHGDIB, ARID2, ARPC5L, ARX, ASF1A, ATAD2B, ATP2B3, ATP5PF, ATP6V0C, ATP8A2, AXL, B3GNT4, B4GALT1, B4GALT4, BAG3, BAX, BCAN, BCL2, BECN1, BHLHE40, BIN1, BIRC5, BIRC7, BMP6, BORA, BPTF, BRINP1, C1QBP, C1R, C2, C5, C9orf72, CACNA1D, CAD, CADM1, CAMK1, CAMK2B, CAMSAP3, CASP1, CASR, CATSPER3, CAV1, CBFA2T3, CCDC66, CCL11, CCL19, CCL21, CCNA2, CCND1, CCR1, CCT8L2, CD101, CD276, CD28, CD300LB, CD320, CD38, CD9, CDIP1, CDK5RAP2, CENPL, CENPQ, CEP78, CFLAR, CHMP2A, CHMP4A, CHMP4C, CHST3, CIAO2A, CIRBP, CKS1B, CKS2, CLEC5A, CLIC4, CNKSR3, COCH, COL1A1, COPS4, CREBL2, CRH, CRK, CSK, CSNK1G1, CST2, CTCFL, CTDP1, CTNNA2, CTNND2, CTSS, CTTN, CUL4B, CX3CL1, CYFIP1, CYLD, CYP2E1, CYP51A1, DAB1, DAB2, DBN1, DCC, DCLK1, DCN, DCSTAMP, DDIT4, DDX17, DEFB115, DEFB4A, DEK, DENND5A, DGKI, DHDDS, DIO3, DIS3L2, DISP1, DLG1, DMRTA1, DMTN, DNAH1, DNAH3, DNAJC30, DOCK11, DRGX, DUSP1, E2F6, ECE1, EDN1, EDNRB, EEF1E1, EFNA3, EFNA5, EGF, EGFR, EGR3, EIF2AK2, EIF3A, EIF3I, EIF4E, EIF4EBP1, EIF4EBP2, EIF6, ELF4, ENPP4, EPHA1, EPPK1, ERCC1, EREG, ERFE, ESRRA, ETV5, EVL, EXOC3L1, EXOC8, EYA3, FABP5, FADD, FANCG, FBN1, FGF1, FGF19, FGF2, FGF8, FIS1, FKBP8, FKRP, FLCN, FLNA, FOXF2, FOXM1, FPR1, FYN, GABRB2, GALM, GAPDH, GAPVD1, GATA2, GBP1, GCNT1, GCNT4, GCSAML, GDF15, GDNF, GHRL, GLI2, GLI3, GNA11, GNA12, GNAI2, GNAT2, GOLGA4, GOT1, GPC4, GPD1, GPD1L, GPR174, GPR35, GPX4, GRAMD4, GRB7, GREB1L, GRIN2B, GRM7, GRN, GUCY1A1, GUCY1A2, GYPA, H3-3A, H4C4, HBQ1, HCRT, HEMK1, HFE, HGD, HHIP, HIPK1, HLX, HMGCR, HMOX1, HMX3, HNRNPC, HOMER1, HOXB9, HPRT1, HSD17B10, HSD17B8, HSPA8, HSPB6, HTR2A, HTR2C, HYAL2, HYAL3, ICAM1, ID4, IDH2, IFI16, IFI6, IFITM1, IFNA4, IFNB1, IFNG, IGF1R, IGFBP5, IGLL1, IL11, IL2, IL21, IL2RA, IL31RA, IL4, IL6, IL6R, ILDR1, INPP5B, INPP5K, IQCF1, IRF1, IRF3, IRF7, IRF8, ISG15, ISL1, ITCH, ITGB1BP1, ITSN2, JAK2, JCAD, JSRP1, JUP, KARS1, KCNC1, KCND3, KCNIP1, KDM4A, KIF1B, KIF4A, KIF6, KIT, KMO, KREMEN1, KRT2, KRTAP10-10, KRTAP5-1, L3MBTL1, LAMP1, LCN8, LDHA, LEP, LIF, LIN28B, LOC102724971, LOXL2, LOXL3, LPAR1, LPAR3, LPIN3, LTBP4, MAGI2, MAK, MAP1A, MAP2K5, MAP3K13, MAP3K8, MAPK3, MAX, MB, MCEMP1, MCM3AP, MDFI, MDM2, MECP2, MED27, MEF2C, MEN1, MICALL2, MINAR1, MKKS, MLYCD, MMP14, MRC1, MRM3, MRPL13, MRPL46, MRTO4, MSH6, MSX1, MT1A, MT3, MTNR1B, MTOR, MUC15, MUC2, MYB, MYF5, MYH1, MYH13, MYO18A, MYOCD, MYOG, MYOM1, NAA11, NADK, NAGLU, NBEAL2, NBL1, NCAPG, NCK1, NDRG4, NDUFAB1, NDUFS6, NECAB2, NECTIN3, NEDD4, NEK7, NEU1, NFATC2, NGEF, NGF, NIPAL1, NKX2-5, NKX6-1, NLRP10, NLRP12, NMNAT1, NOL10, NOTUM, NPC1, NPTXR, NPY, NR0B2, NR1H4, NTRK3, NUMB, NUP133, NUP155, NUP214, NUP58, OPN1MW2, OPRK1, OR10G3, OR11A1, OR2V1, OR2Y1, OR6B1, OSR1, OTX1, P2RX1, P2RX3, P2RX4, P2RY4, PABPC1, PACSIN1, PAFAH1B1, PANK3, PARP10, PCDHA12, PDE1B, PDE4D, PDK2, PDPK1, PDZD7, PFKFB1, PGM1, PHF23, PHYH, PICK1, PIK3CD, PIK3CG, PIK3R1, PINX1, PIP4K2C, PISD, PITPNM3, PITX3, PKD2, PKIB, PKN2, PKNOX1, PLA2G2A, PLCE1, PLCH1, PLTP, POGLUT1, POT1, POU3F2, POU4F2, PPARG, PPARGC1B, PPEF2, PPID, PPP1R10, PPP1R11, PPP1R14B, PPP1R14C, PPP1R15B, PPP2R1A, PPP2R5C, PRAM1, PRDX1, PRICKLE1, PRIM1, PRKAA1, PRKACB, PRKAR1A, PRKCD, PROS1, PSEN1, PSMA2, PSMA4, PSMB1, PSMB8, PSMC1, PSMC6, PSMD10, PSMD12, PSMD6, PTEN, PTGR3, PTK2B, PTPRC, PTS, PTTG1, PUM2, PYCARD, PYGO1, QRSL1, RAB15, RAB1B, RAB20, RAB33B, RAB37, RAB3B, RAB3GAP1, RAB6C, RAC3, RAD21, RAD51C, RAD9A, RAE1, RAF1, RANBP1, RAPGEF1, RARA, RBBP7, RBM22, RBM23, RBMXL2, RC3H2, RDH16, REC8, REEP3, RELL2, REST, RET, REXO4, RFX6, RGCC, RGS4, RHNO1, RHOH, RIT2, RNF14, RNF168, RNF8, ROBO1, ROBO2, ROCK1, RPA1, RPL5, RPL7, RPS3, RPUSD2, RRP1B, RSPO2, RSPO3, RUNDC1, RXRA, SACK1D, SASH1, SCARB2, SCGB2A1, SCO1, SDCBP, SDE2, SEC14L1, SENP7, SERINC1, SERPIND1, SETDB1, SF3B6, SFI1, SFN, SFRP1, SH2B1, SH3RF1, SHH, SHOX2, SIRPA, SIRT1, SIX1, SKI, SLC10A1, SLC11A1, SLC17A8, SLC24A3, SLC25A1, SLC25A24, SLC39A3, SLC4A5, SLC6A11, SLC9A8, SLC9B2, SLIT1, SLX1A, SMAD1, SMAD3, SMARCA4, SMURF1, SNAI2, SNRNP70, SNX27, SOBP, SOCS4, SORL1, SOS1, SOX18, SOX9, SPAST, SPATA24, SPINK1, SPOPL, SPP1, SPPL3, SPRR2A, SPTB, SRD5A1, SREBF1, SRGAP2, SRI, SRPX2, SSTR4, ST18, STAR, STAT5B, STK11, STK26, STX17, SULF1, SUPT5H, SUZ12, SYNE1, SYT1, SYT13, TAB3, TAF1, TAL1, TASP1, TBC1D32, TBC1D9, TBCC, TBX2, TBX4, TCF7L2, TCN2, TCP1, TENT4B, TESC, TFAM, TFAP2B, TFF1, TGFB1, TGFB1I1, TGFBR1, TGFBR3, TH, THBS1, THOC1, THOC2, THY1, TLE3, TMC8, TMCO1, TMEM225, TNF, TNFRSF1B, TNFSF14, TNKS, TNMD, TNRC6C, TPR, TRAF2, TRAK1, TRIM32, TRIM9, TSPO, TST, TWF1, TXN2, TYMP, UBB, UBR4, UGT1A8, UHMK1, UHRF1, ULBP2, UMOD, UNC119, USP28, USP33, USP49, UTRN, UTS2R, VAMP7, VAPA, VCAN, VIM, VIP, VPS26B, VPS45, VRK3, VSIG1, VWC2, WAS, WDHD1, WDR36, WDTC1, WHRN, WNT11, WNT4, WNT5A, WNT8A, WNT8B, XCL2, XRCC1, ZBTB7B, ZIC1, ZNF365, ZNF451, ZNF746, ZP3, ZSWIM5
Column: bt-30-1-98-supple2.xlsx-GO_BP-Unnamed_177

Paper: PMC8724844 (part 68 of 138)
